Source: Rummagene, which extracts columns of genes from supplementary tables. Genes are given as human symbols even where the study used another organism, and not in the table's order.

Genes (28): NF1 RAD51C ATM MUTYH BLM SDHA FH BRCA2 CHEK2 HRAS FANCC TP53 BARD1 EPCAM FANCA SMARCA4 KIT BRCA1 EGFR MSH2 MLH1 ERCC4 PMS2 EZH2 SDHD MITF PALB2 MSH6
Column: 43018_2022_474_MOESM10_ESM.xlsx-Table_S6_-_Category_D_variants-Unnamed_3; 43018_2022_474_MOESM12_ESM.xlsx-Table_S6_-_Category_D_variants-Unnamed_3; 43018_2022_474_MOESM7_ESM.xlsx-Table_S6_-_Category_D_variants-Unnamed_3; 43018_2022_474_MOESM2_ESM.xlsx-Table_S6_-_Category_D_variants-Unnamed_3; 43018_2022_474_MOESM3_ESM.xlsx-Table_S6_-_Category_D_variants-Unnamed_3
Caption: From 29 April 20**1**  Supplementary Tables 1–15

Genes (20): MTOR MET TP53 CDK6 SMARCB1 KIT MYCN BRCA1 AKT3 PALB2 TERT PTEN NTRK3 RET ATM EGFR CTNNB1 NF1 BCOR APC
Column: 43018_2022_474_MOESM10_ESM.xlsx-Table_S7_-_WGS_findings-Unnamed_6; 43018_2022_474_MOESM12_ESM.xlsx-Table_S7_-_WGS_findings-Unnamed_6; 43018_2022_474_MOESM7_ESM.xlsx-Table_S7_-_WGS_findings-Unnamed_6; 43018_2022_474_MOESM2_ESM.xlsx-Table_S7_-_WGS_findings-Unnamed_6; 43018_2022_474_MOESM3_ESM.xlsx-Table_S7_-_WGS_findings-Unnamed_6
Caption: From 29 April 20**1**  Supplementary Tables 1–15

Genes (38): CDK12 BRCA1 RAD52 PPP2R2A RAD51B ATRX RAD51D MCPH1 FANCM BRIP1 FANCC BRCA2 STK11 FANCA RPA1 BLM FANCI FANCF FANCE RAD54L CHEK1 CHEK2 RAD51C PALB2 FANCB MRE11 PTEN ATR NBN RAD50 RAD51 TP53 ATM CDH1 FANCD2 FANCL FANCG BARD1
Column: 43018_2022_474_MOESM10_ESM.xlsx-Table_S8_-_HR_pathway-Table_S8_HR_pathway_analysis_for_patients_with_HR_germline_or_somatic_variants; 43018_2022_474_MOESM12_ESM.xlsx-Table_S8_-_HR_pathway-Table_S8_HR_pathway_analysis_for_patients_with_HR_germline_or_somatic_variants; 43018_2022_474_MOESM7_ESM.xlsx-Table_S8_-_HR_pathway-Table_S8_HR_pathway_analysis_for_patients_with_HR_germline_or_somatic_variants; 43018_2022_474_MOESM2_ESM.xlsx-Table_S8_-_HR_pathway-Table_S8_HR_pathway_analysis_for_patients_with_HR_germline_or_somatic_variants; 43018_2022_474_MOESM3_ESM.xlsx-Table_S8_-_HR_pathway-Table_S8_HR_pathway_analysis_for_patients_with_HR_germline_or_somatic_variants
Caption: From 29 April 20**1**  Supplementary Tables 1–15

Genes (51): AJUBA AURKB ABL2 ARNT ASTN1 AFF4 ALPK2 ALDH2 AFF1 ABL1 AKT1 ADAMTS20 ABI1 ACVR2A ARID1A ASXL1 AKT3 ARHGAP26 AURKA ARTN ACSL6 ASXL2 ALK ARHGEF12 ATIC ATP10A AKAP9 AKT2 ACVR1 APAF1 AURKAIP1 AFF3 ATRX AMER1 ARID2 ACVR1B APC ATF7IP ABCB11 ARID5B ACSL3 ARID1B ATM ACKR3 ARHGAP35 ATP1A1 ARAF ASPSCR1 ATF1 ATP2B3 ABCB1
Column: 43018_2022_474_MOESM10_ESM.xlsx-Table_S11_Cancer_Panel_Genes-Unnamed_1; 43018_2022_474_MOESM12_ESM.xlsx-Table_S11_Cancer_Panel_Genes-Unnamed_1; 43018_2022_474_MOESM7_ESM.xlsx-Table_S11_Cancer_Panel_Genes-Unnamed_1; 43018_2022_474_MOESM2_ESM.xlsx-Table_S11_Cancer_Panel_Genes-Unnamed_1; 43018_2022_474_MOESM3_ESM.xlsx-Table_S11_Cancer_Panel_Genes-Unnamed_1
Caption: From 29 April 20**1**  Supplementary Tables 1–15

Genes (51): BRD3 KNL1 CBLC BCL10 B2M BCL9L BHMT2 CASP8 CANT1 AXIN2 CBL CBFB BARD1 BMPR1A BCLAF1 CARD11 CALR CCNB1IP1 BCL11B BRCA1 BCL3 BRD4 BCL6 BRAF CAMTA1 CALCR BLM BCL7A CCDC6 BIRC3 CBLB WDCP BRCA2 BCL9 BAP1 CARS1 CACNA1D PIERCE2 AXIN1 BTG1 CBFA2T3 BCR BCOR BCL11A BCL2L1 BRWD3 BCL2 BRIP1 BUB1B BAZ2A BTK
Column: 43018_2022_474_MOESM10_ESM.xlsx-Table_S11_Cancer_Panel_Genes-Unnamed_2; 43018_2022_474_MOESM12_ESM.xlsx-Table_S11_Cancer_Panel_Genes-Unnamed_2; 43018_2022_474_MOESM7_ESM.xlsx-Table_S11_Cancer_Panel_Genes-Unnamed_2; 43018_2022_474_MOESM2_ESM.xlsx-Table_S11_Cancer_Panel_Genes-Unnamed_2; 43018_2022_474_MOESM3_ESM.xlsx-Table_S11_Cancer_Panel_Genes-Unnamed_2
Caption: From 29 April 20**1**  Supplementary Tables 1–15

Genes (51): COL19A1 CDKN2A CD74 CHIC2 CHD4 CDK12 CNBP CDX2 CHD3 CHN1 CLSTN1 CHEK1 CIITA CHCHD7 CLP1 CNTN5 CNOT3 CCND3 CNTRL CDKN2C CCNE1 CDKN2B CDH1 CEBPA CLTC CDK8 COL11A1 CDKN1B CCND1 CDH20 CENPF CD79B CHD8 CDH11 CLTCL1 CDC73 CD70 CHD1 CDH10 CDC6 CHD7 CLSTN2 CIC CDK6 CCND2 CDK4 COL1A1 CHD6 CHEK2 CD274 CD79A
Column: 43018_2022_474_MOESM10_ESM.xlsx-Table_S11_Cancer_Panel_Genes-Unnamed_3; 43018_2022_474_MOESM12_ESM.xlsx-Table_S11_Cancer_Panel_Genes-Unnamed_3; 43018_2022_474_MOESM7_ESM.xlsx-Table_S11_Cancer_Panel_Genes-Unnamed_3; 43018_2022_474_MOESM2_ESM.xlsx-Table_S11_Cancer_Panel_Genes-Unnamed_3; 43018_2022_474_MOESM3_ESM.xlsx-Table_S11_Cancer_Panel_Genes-Unnamed_3
Caption: From 29 April 20**1**  Supplementary Tables 1–15

Genes (51): COX6C DACH2 CYLD COL7A1 DOCK2 DDB2 CSF2RA DDIT3 CUL3 CRTC3 DKC1 DNMT3A CTNND1 CSMD3 CYP21A2 CTTN CREB3L1 CUX1 CTNNA1 COLEC12 CYP1A1 DPP10 CTNNB1 CUL4B DDX5 DAB2IP DIS3 DDX60 DNAH14 DICER1 CRTC1 CSF3R DCC CTNNA2 DPYD DAXX CREB3L2 COL2A1 DEK COL5A1 CSF1R CREB1 DNM2 DEPDC5 DDX10 DIS3L2 DDX6 CTCF DDX3X CREBBP CRLF2
Column: 43018_2022_474_MOESM10_ESM.xlsx-Table_S11_Cancer_Panel_Genes-Unnamed_4; 43018_2022_474_MOESM12_ESM.xlsx-Table_S11_Cancer_Panel_Genes-Unnamed_4; 43018_2022_474_MOESM7_ESM.xlsx-Table_S11_Cancer_Panel_Genes-Unnamed_4; 43018_2022_474_MOESM2_ESM.xlsx-Table_S11_Cancer_Panel_Genes-Unnamed_4; 43018_2022_474_MOESM3_ESM.xlsx-Table_S11_Cancer_Panel_Genes-Unnamed_4
Caption: From 29 April 20**1**  Supplementary Tables 1–15

Genes (51): ETV5 ERCC1 ELF4 EML4 ERCC6 EPHA2 ERCC4 ELN ERC2 DSCAM EXT1 EPHA6 EGR3 ERCC2 EZR ERBB2 EGFR EPB41L3 ELF3 ESR1 EBF1 EIF4A2 ERCC5 ETS1 ERC1 ETV6 EPHB1 EPHA7 EXT2 ERBB4 ELL ERG DYNC1H1 ERBB3 EPPK1 EPHB6 ERCC3 EED EPCAM ETV4 EP400 ETV1 DST EWSR1 EZH2 EPS15 ECT2L EPHA3 ELK4 EPHB4 EP300
Column: 43018_2022_474_MOESM10_ESM.xlsx-Table_S11_Cancer_Panel_Genes-Unnamed_5; 43018_2022_474_MOESM12_ESM.xlsx-Table_S11_Cancer_Panel_Genes-Unnamed_5; 43018_2022_474_MOESM7_ESM.xlsx-Table_S11_Cancer_Panel_Genes-Unnamed_5; 43018_2022_474_MOESM2_ESM.xlsx-Table_S11_Cancer_Panel_Genes-Unnamed_5; 43018_2022_474_MOESM3_ESM.xlsx-Table_S11_Cancer_Panel_Genes-Unnamed_5
Caption: From 29 April 20**1**  Supplementary Tables 1–15

Genes (51): FANCF FOXP1 FLNA FOSL2 FLG FEV FCGR2B FOXQ1 FAS FSCB FBXW7 FH FOXO3 FCRL4 FLI1 FOXL2 FBN2 FUBP1 FES FANCG FAT1 FBXO11 FANCE FGFR4 FSHR CEP43 FGFR3 FOXA1 FHIT FGFR2 FLT4 FASN FANCD2 FANCA FIP1L1 FUS FNBP1 TENT5C FAP FANCC FN1 FOXA2 FCRL2 FSTL3 FLT3 FGFR1 FOXO1 FOXO4 FLCN FLT1 FMN2
Column: 43018_2022_474_MOESM10_ESM.xlsx-Table_S11_Cancer_Panel_Genes-Unnamed_6; 43018_2022_474_MOESM12_ESM.xlsx-Table_S11_Cancer_Panel_Genes-Unnamed_6; 43018_2022_474_MOESM7_ESM.xlsx-Table_S11_Cancer_Panel_Genes-Unnamed_6; 43018_2022_474_MOESM2_ESM.xlsx-Table_S11_Cancer_Panel_Genes-Unnamed_6; 43018_2022_474_MOESM3_ESM.xlsx-Table_S11_Cancer_Panel_Genes-Unnamed_6
Caption: From 29 April 20**1**  Supplementary Tables 1–15

Genes (51): HDAC9 GALNT15 H4C14 H4C15 H4C11 HFE GPC3 HIP1 GPHN GATA2 GNA11 HERPUD1 GMPS GRM8 HDAC6 GAS7 H4C3 H3-3A MACROH2A1 H2BC5 GOLGA5 H4C13 GEN1 H3-3B GFI1B GALNT12 H1-5 GUCY1A2 H4C4 H3-5 GNAQ H1-2 GOPC GRM3 H4C6 HEY1 GNAS H4C2 H4C8 H4C9 H1-4 GPS2 GPAM H4C1 GNA13 GREM1 H4C5 GABRG1 GATA3 H4C12 GATA1
Column: 43018_2022_474_MOESM10_ESM.xlsx-Table_S11_Cancer_Panel_Genes-Unnamed_7; 43018_2022_474_MOESM12_ESM.xlsx-Table_S11_Cancer_Panel_Genes-Unnamed_7; 43018_2022_474_MOESM7_ESM.xlsx-Table_S11_Cancer_Panel_Genes-Unnamed_7; 43018_2022_474_MOESM2_ESM.xlsx-Table_S11_Cancer_Panel_Genes-Unnamed_7; 43018_2022_474_MOESM3_ESM.xlsx-Table_S11_Cancer_Panel_Genes-Unnamed_7
Caption: From 29 April 20**1**  Supplementary Tables 1–15

Genes (51): IL2 IGF1R HOXA11 INTS1 IGF2R JMJD1C IKZF1 IRF4 ITK HUWE1 IL21R JAK2 HSPB8 HLF IKBKB HLA-B HOXD11 HSP90AB1 IRX2 HRAS JAK3 H4C16 IL6ST IDH1 HMGA1 ITPKB HSP90AA1 HMGA2 IGF2 IL3 KALRN HNF1A HOXA9 HOOK3 HOXC11 IFIT3 CILK1 HNRNPA2B1 HOXD13 IRS2 HNRNPR IDH2 HOXA13 HLA-A JAZF1 IL7R ING4 HOXC13 JUN ING1 JAK1
Column: 43018_2022_474_MOESM10_ESM.xlsx-Table_S11_Cancer_Panel_Genes-Unnamed_8; 43018_2022_474_MOESM12_ESM.xlsx-Table_S11_Cancer_Panel_Genes-Unnamed_8; 43018_2022_474_MOESM7_ESM.xlsx-Table_S11_Cancer_Panel_Genes-Unnamed_8; 43018_2022_474_MOESM2_ESM.xlsx-Table_S11_Cancer_Panel_Genes-Unnamed_8; 43018_2022_474_MOESM3_ESM.xlsx-Table_S11_Cancer_Panel_Genes-Unnamed_8
Caption: From 29 April 20**1**  Supplementary Tables 1–15

Genes (51): LRP2 MALT1 LRP1B MAML2 MAP2K2 MAP1B MAP2K1 LRFN5 KAT6A LCP1 LHFPL6 KIF7 LRRTM4 KIF5B LASP1 KRAS KDM3B KDR LRIG3 KDSR KLF4 LPP LEPROT KLK2 MAFB LRRC7 KDM4C KDM6A LRRK2 KLF6 KEAP1 KCNJ5 LIFR LCK KMT2C KIAA1549 LRRK1 LTK KDM5A LYN KIT KTN1 KMT2A MAF LYL1 KAT6B KMT2D LIN28B LMO1 LMO2 KDM5C
Column: 43018_2022_474_MOESM10_ESM.xlsx-Table_S11_Cancer_Panel_Genes-Unnamed_9; 43018_2022_474_MOESM12_ESM.xlsx-Table_S11_Cancer_Panel_Genes-Unnamed_9; 43018_2022_474_MOESM7_ESM.xlsx-Table_S11_Cancer_Panel_Genes-Unnamed_9; 43018_2022_474_MOESM2_ESM.xlsx-Table_S11_Cancer_Panel_Genes-Unnamed_9; 43018_2022_474_MOESM3_ESM.xlsx-Table_S11_Cancer_Panel_Genes-Unnamed_9
Caption: From 29 April 20**1**  Supplementary Tables 1–15

Genes (51): MUC16 MNX1 MED12 AFDN MARK1 MRE11 MAPK1 MLLT3 MSH6 MSH2 MUTYH MDM4 MCL1 MLLT11 MTOR MLLT1 MARK4 MUC17 MGA MLLT6 MAP2K4 MPO MDC1 MLF1 MATK MUC1 MN1 MAP3K7 MRTFA MSN MDM2 MEN1 MED13 MMP2 MECOM MAP3K1 MET MITF MAX MLH1 MAPK8 MUC4 MAPK8IP1 MLLT10 MAST4 MTAP MSI2 MTCP1 MPL MBD1 MGMT
Column: 43018_2022_474_MOESM10_ESM.xlsx-Table_S11_Cancer_Panel_Genes-Unnamed_10; 43018_2022_474_MOESM12_ESM.xlsx-Table_S11_Cancer_Panel_Genes-Unnamed_10; 43018_2022_474_MOESM7_ESM.xlsx-Table_S11_Cancer_Panel_Genes-Unnamed_10; 43018_2022_474_MOESM2_ESM.xlsx-Table_S11_Cancer_Panel_Genes-Unnamed_10; 43018_2022_474_MOESM3_ESM.xlsx-Table_S11_Cancer_Panel_Genes-Unnamed_10
Caption: From 29 April 20**1**  Supplementary Tables 1–15

Genes (51): NTRK1 NKX2-1 NSD1 NFE2 NFIB MYH11 NT5C2 NRAS NAV3 MYH2 MXRA5 NBN NCOR1 MYCL NR4A3 NCOA4 NONO NPM1 NCKIPSD NACA MYD88 NFKB1 NCOA1 MYC NOTCH2 NTRK3 NDRG1 NEDD4L NLRP5 NUP98 NOTCH1 MYCN NFE2L2 NAV1 NF1 MYH9 NPAP1 NFKB2 NCAPD3 NCOA2 NUMA1 NOTCH4 NUP214 NCOA3 NRP1 MYH1 NCOR2 NIN NF2 MYB NEK8
Column: 43018_2022_474_MOESM10_ESM.xlsx-Table_S11_Cancer_Panel_Genes-Unnamed_11; 43018_2022_474_MOESM12_ESM.xlsx-Table_S11_Cancer_Panel_Genes-Unnamed_11; 43018_2022_474_MOESM7_ESM.xlsx-Table_S11_Cancer_Panel_Genes-Unnamed_11; 43018_2022_474_MOESM2_ESM.xlsx-Table_S11_Cancer_Panel_Genes-Unnamed_11; 43018_2022_474_MOESM3_ESM.xlsx-Table_S11_Cancer_Panel_Genes-Unnamed_11
Caption: From 29 April 20**1**  Supplementary Tables 1–15

Genes (51): PALB2 PAX5 PHF6 PLAG1 PDGFB PRKN PHF20 PAFAH1B2 PCDH15 PAX7 PIK3R1 PLCG2 PIM1 PDGFRB OTX2 PFKP PIK3R2 OTOF P2RY8 PAX8 PLCG1 PCDHGB3 PDCD1LG2 OR4A16 PCBP1 OMD PICALM PAX3 PAK3 OLIG2 PDGFRA PIK3CA NUTM1 PARP2 PMS2 PIK3CG PHIP PKHD1 PATZ1 PBRM1 PIK3CB PER1 PML PHOX2B PDE4DIP PCSK7 ODC1 PCDH11X PBX1 PMS1 PCM1
Column: 43018_2022_474_MOESM10_ESM.xlsx-Table_S11_Cancer_Panel_Genes-Unnamed_12; 43018_2022_474_MOESM12_ESM.xlsx-Table_S11_Cancer_Panel_Genes-Unnamed_12; 43018_2022_474_MOESM7_ESM.xlsx-Table_S11_Cancer_Panel_Genes-Unnamed_12; 43018_2022_474_MOESM2_ESM.xlsx-Table_S11_Cancer_Panel_Genes-Unnamed_12; 43018_2022_474_MOESM3_ESM.xlsx-Table_S11_Cancer_Panel_Genes-Unnamed_12
Caption: From 29 April 20**1**  Supplementary Tables 1–15

Genes (51): PTEN POU2AF1 PREX2 PRKAR1A RALGDS PRDM9 RAD51 PTPRD RAD51D POTEF RAD51C RAF1 POU5F1 PTGS2 PRLR PTCH1 QKI PPP2R1A RABEP1 PRF1 PPP6C POLD1 RAG1 PRRC2A PRSS58 PTPRT PPARG PPP1R3A PRKCD POLQ POLE PTPN13 RAC1 PRX POT1 RAD51B PTPN11 PSIP1 PRDM16 PRRX1 PRCC PRKAG2 RAD50 POU2F2 PPM1D PTPRC RAB11FIP1 RAD21 PRDM2 PRDM1 PRKDC
Column: 43018_2022_474_MOESM10_ESM.xlsx-Table_S11_Cancer_Panel_Genes-Unnamed_13; 43018_2022_474_MOESM12_ESM.xlsx-Table_S11_Cancer_Panel_Genes-Unnamed_13; 43018_2022_474_MOESM7_ESM.xlsx-Table_S11_Cancer_Panel_Genes-Unnamed_13; 43018_2022_474_MOESM2_ESM.xlsx-Table_S11_Cancer_Panel_Genes-Unnamed_13; 43018_2022_474_MOESM3_ESM.xlsx-Table_S11_Cancer_Panel_Genes-Unnamed_13
Caption: From 29 April 20**1**  Supplementary Tables 1–15

Genes (51): RUNX1 RANBP17 RNF43 RHBDF2 RPS15 RUNX1T1 SEPTIN5 RPS2 RNF217 RSRC1 RXRA SDHB SEPTIN6 RELA ROS1 RPL5 SDHAF2 RBL1 RARA RAP1GDS1 SET RET RB1 RBM10 SEPTIN9 SDHC RNASEL RBM15 RNF213 SDHD SAMD9 RPS6KA2 RELN SETBP1 RIMS2 SBDS RPL22 RHOH RHOA RRM1 SERPINE1 RANBP2 REL RHEB SDHA RPN1 RSPO2 RECQL4 SDC4 RPL10 RMI2
Column: 43018_2022_474_MOESM10_ESM.xlsx-Table_S11_Cancer_Panel_Genes-Unnamed_14; 43018_2022_474_MOESM12_ESM.xlsx-Table_S11_Cancer_Panel_Genes-Unnamed_14; 43018_2022_474_MOESM7_ESM.xlsx-Table_S11_Cancer_Panel_Genes-Unnamed_14; 43018_2022_474_MOESM2_ESM.xlsx-Table_S11_Cancer_Panel_Genes-Unnamed_14; 43018_2022_474_MOESM3_ESM.xlsx-Table_S11_Cancer_Panel_Genes-Unnamed_14
Caption: From 29 April 20**1**  Supplementary Tables 1–15

Genes (51): SH3GL1 SPECC1 SPOP SRGAP3 STK11 SRC STAT5B SSX1 SYNE1 SFPQ SUZ12 SPTAN1 STAG2 SS18L1 SYNGAP1 SF3B1 SMARCB1 SUFU SOX9 SLC45A3 SMC3 TAF1 SMC1A SLC34A2 SYK SETDB1 SGK1 SOX2 SOS1 STIL SH2B3 SMAD4 SS18 SOCS1 SMO SMARCA4 STAT3 SLC26A3 SRSF3 STK4 SRSF2 SRCAP SETD2 SLITRK5 SOX17 SMAD2 STK36 SIN3A SMARCE1 SH2D1A WHR1
Column: 43018_2022_474_MOESM10_ESM.xlsx-Table_S11_Cancer_Panel_Genes-Unnamed_15; 43018_2022_474_MOESM12_ESM.xlsx-Table_S11_Cancer_Panel_Genes-Unnamed_15; 43018_2022_474_MOESM7_ESM.xlsx-Table_S11_Cancer_Panel_Genes-Unnamed_15; 43018_2022_474_MOESM2_ESM.xlsx-Table_S11_Cancer_Panel_Genes-Unnamed_15; 43018_2022_474_MOESM3_ESM.xlsx-Table_S11_Cancer_Panel_Genes-Unnamed_15
Caption: From 29 April 20**1**  Supplementary Tables 1–15

Genes (51): TFEB TCF7L2 TAF15 TNR TLX3 TFE3 TPR TNK2 TAL1 TBX22 TOP1 TBL1XR1 TAL2 TNFRSF17 TLR4 TRIM33 TP53 TBX3 TNFRSF14 TRIM27 TCF7 TFPT TFRC TRAF7 TRIM24 THRAP3 TNFAIP3 TCF12 TCEA1 TPM4 TFG TCF3 TNF TRAT1 TMPRSS2 TPO ELOC TP53BP1 TMEM127 TRAF3 TPM3 TBX18 TGFBR2 TLX1 TAF1L TET1 TERT THBS1 TCL1A TET2 TNN
Column: 43018_2022_474_MOESM10_ESM.xlsx-Table_S11_Cancer_Panel_Genes-Unnamed_16; 43018_2022_474_MOESM12_ESM.xlsx-Table_S11_Cancer_Panel_Genes-Unnamed_16; 43018_2022_474_MOESM7_ESM.xlsx-Table_S11_Cancer_Panel_Genes-Unnamed_16; 43018_2022_474_MOESM2_ESM.xlsx-Table_S11_Cancer_Panel_Genes-Unnamed_16; 43018_2022_474_MOESM3_ESM.xlsx-Table_S11_Cancer_Panel_Genes-Unnamed_16
Caption: From 29 April 20**1**  Supplementary Tables 1–15

Genes (48): XRCC2 TRRAP ZMYM4 U2AF1 ZMYM3 TSHZ3 NSD3 WDFY4 YY1 ZFP36L1 XIRP2 XPA ZRSR2 VHL WWTR1 ZMYND8 VANGL1 WDFY3 XPO1 YWHAE TSC2 USP9X WT1 NSD2 ZBTB16 ZFHX3 ZNF521 TTL ZMYM2 ZFP36L2 ZNF331 UNC13C WRN TRIP11 ZNF91 UHRF2 WAS ZEB2 USP6 UBR5 USP7 WIF1 XPC TSHR ZNF384 VTI1A ZHX2 TSC1
Column: 43018_2022_474_MOESM10_ESM.xlsx-Table_S11_Cancer_Panel_Genes-Unnamed_17; 43018_2022_474_MOESM12_ESM.xlsx-Table_S11_Cancer_Panel_Genes-Unnamed_17; 43018_2022_474_MOESM7_ESM.xlsx-Table_S11_Cancer_Panel_Genes-Unnamed_17; 43018_2022_474_MOESM2_ESM.xlsx-Table_S11_Cancer_Panel_Genes-Unnamed_17; 43018_2022_474_MOESM3_ESM.xlsx-Table_S11_Cancer_Panel_Genes-Unnamed_17
Caption: From 29 April 20**1**  Supplementary Tables 1–15

Genes (126): MUTYH RNF43 KIT ALK GALNT12 SDHB ACVR1 PMS2 RMI2 BUB1B NF2 MAX AXIN2 NRAS RB1 EP300 SDHA EPCAM MLH1 RAD50 PTEN EGFR AKT1 RAD51C SDHC BRCA1 CHEK2 TERT HRAS POLD1 LMO1 FANCE SH2D1A PTCH1 CBL PAX5 CDKN2A CREBBP DKC1 SBDS POLE MSH6 CDH1 BLM BRAF ERCC1 DIS3L2 BARD1 GATA2 TMEM127 STK11 MPL FGFR4 TSHR ERCC5 BRD4 CDC73 POT1 BMPR1A ERCC3 NTRK1 ERCC2 SDHD DICER1 SUFU EXT2 PHOX2B IGF2 FGFR3 PIK3CA RAD51D XPA APC FGFR2 FH BRIP1 RECQL4 FANCA FANCC NSD1 RUNX1 FGFR1 FANCD2 WT1 CYLD RPL5 HNF1A FLCN EXT1 GREM1 FANCG SOS1 TP53 FANCF CDK4 PTPN11 TSC2 MSH2 RAD51 BAP1 DDB2 MEN1 NF1 ATRX ERCC4 NBN VHL SMAD4 PRKAR1A SMARCB1 RET KRAS PRF1 RAF1 XRCC2 EZH2 SDHAF2 BRCA2 ATM SMARCA4 XPC GPC3 CEBPA PALB2 MET TSC1
Column: 43018_2022_474_MOESM10_ESM.xlsx-Table_S12_-_Cancer_Pred_Genes-Unnamed_2; 43018_2022_474_MOESM12_ESM.xlsx-Table_S12_-_Cancer_Pred_Genes-Unnamed_2; 43018_2022_474_MOESM7_ESM.xlsx-Table_S12_-_Cancer_Pred_Genes-Unnamed_2; 43018_2022_474_MOESM2_ESM.xlsx-Table_S12_-_Cancer_Pred_Genes-Unnamed_2; 43018_2022_474_MOESM3_ESM.xlsx-Table_S12_-_Cancer_Pred_Genes-Unnamed_2
Caption: From 29 April 20**1**  Supplementary Tables 1–15

Paper: PMC9970873
